Gene lists read by software from the paper's tables and supplementary files (Rummagene). Names were converted to human gene symbols, whatever the organism studied; row order is not kept.

Genes (138): A2ML1, AGFG2, AGMO, AHNAK, AKAP13, APBB2, APCDD1L, ATP6AP1, BAIAP3, BCL9L, BTBD1, C17orf75, C1S, CAMK1D, CCM2, CD47, CDC37L1, CELSR1, CHD8, CHST13, CHST14, CLCN4, CNKSR1, COL18A1, DCHS1, DHX33, DIPK2A, DNAH8, DOCK7, DOLPP1, DRAM1, ERBB2, EXOC3L4, FAM47B, FBXL4, FLNA, FNDC3B, GABRG3, GALC, GANAB, GCN1, GLRA1, GOLGA3, GPR137B, GPR174, GSTA4, HAUS3, HBZ, HERC1, HLA-DRB5, HOXC9, HTR1F, IGF1, IL17RA, INTS1, IPO9, ITIH6, KAT6A, KCNB2, KCNC3, KIF20B, LCP1, ME1, MPV17, MRGPRF, MRM1, MYH4, MYPN, NBPF11, NOS1, NSDHL, OASL, OR10A3, OR14C36, OR1G1, OR2T1, OR5K2, OR5M3, OR6F1, OR8B8, OR8D4, OR9Q2, OVOL1, PABPC1, PCDHB3, PELP1, PGM5, PHKA2, PHYKPL, PIGN, PLXNB1, PRSS16, PTCHD4, PXDNL, REV3L, RRP1B, RYR3, SCN3A, SEC24A, SH3RF2, SHROOM2, SLC15A2, SLC16A7, SLC1A2, SLC2A3, SLC2A4, SLC38A1, SLC39A4, SMARCD3, SMOX, SNX24, SPOP, SREBF1, SSPN, ST6GALNAC2, STOX1, TAS1R2, TBX3, TEAD1, TEX2, TMEM127, TP73, TPP2, TRIM16, TRIM58, TRPC1, TRPV3, TRPV4, TTLL12, UNC13A, USP28, VN1R2, VN1R5, WDR46, ZDHHC17, ZDHHC7, ZFP90, ZNF827
Column: NIHMS1508189-supplement-8.xlsx-Table_7-Unnamed_2

Genes (18): AHNAK, AKAP13, COL18A1, ERBB2, FNDC3B, GANAB, GCN1, GNL3L, MRM1, NSDHL, PABPC1, PGM5, SEC24A, SMARCD3, SNX24, TEAD1, USP28, WDR46
Column: NIHMS1508189-supplement-5.xlsx-Table_4-Supplementary_Table_4_Description_of_Neoantigen_and_Wildtype_peptides_used_for_Experiment_3_and_4

Paper: PMC6728224
